Paper: PMC8552528
Source: Rummagene, which extracts columns of genes from supplementary tables. Genes are given as human symbols even where the study used another organism, and not in the table's order.

Column: Table_2.docx-0-Unnamed_0
Caption: Click here for additional data file
Genes (15): VEGFA, IL7, IL6R, IL2, IL5, IL13, IL9, CCL2, IL4, CCL5, IL10, IL17A, IL15, IL6, CXCL10
